Paper: PMC8858629 (part 2 of 3)
Source: Rummagene, which extracts columns of genes from supplementary tables. Genes are given as human symbols even where the study used another organism, and not in the table's order.

Column: CTM2-12-e702-s001.xlsx-PVC-Unnamed_0
Caption: included immune cells, perivascular cells and endothelial cells (Figure 1C,D and Figures S1H,J and **S2**)  Supporting Information  Click here for additional data file
Genes (354): GLA, APOLD1, PDZRN3, NUDT4, PI15, PTP4A1, HIF1A, LRRFIP1, LAMA4, TAGLN, EIF1B, MAFB, PITPNC1, KAZN, AKAP13, ZNF331, SYNM, JAG1, NBEA, YPEL2, MAP1B, TLNRD1, PNPLA8, MFHAS1, GADD45B, AHR, LY6K, NR4A1, LIMS1, CNST, IFRD1, EFHD1, IFITM2, CTSL, ADAMTS1, CRYAB, MAP3K20, TMEM38B, LMCD1, ADCY3, HES4, COL6A2, TGFBI, GPAT2, NOP53, CHMP1B, UBA2, PGAP1, HSPD1, PTMA, EDNRB, HEXIM1, H3-3B, BMERB1, PIP4P1, BCAS2, PRKG1, RGS16, ATP1B1, ADRA2A, STOM, C9orf72, PCBP1, ID3, PRMT9, H2AJ, EDNRA, SCML1, RGS5, QKI, IER3, HSPE1, SORBS2, PPP1R12A, SPARCL1, KHDRBS3, MYL9, IL6, SNAI2, ID4, KCTD20, MYLK, IL1R1, HES1, SLMAP, ZNF263, DDIT4, PDLIM5, MARCKS, CHCHD10, LITAF, NGF, CMSS1, MT1A, AXL, JUND, NBL1, PNRC1, GLIS2, HERC4, ALKAL2, CRISPLD2, MYC, PPP1R15A, MEDAG, CALD1, RASD2, RNF152, KLF9, CEBPB, PDE3A, SLC2A3, COL6A3, SOCS3, HBP1, HSPA6, PROCR, CYCS, GALNT2, COL18A1, TINAGL1, ARID5B, ZEB2, SSTR2, FOXK2, RASSF1, ESYT2, ELOC, COL4A2, FOXP1, C11orf96, PDGFA, C2CD4A, RB1CC1, IGFBP7, LBH, PTPN1, ETS2, ATP2A2, LRRC32, FGF7, PHLDB2, TWIST1, FILIP1, OPTN, FADS3, GJA4, RASD1, ZNF141, PLN, ENPEP, GABARAPL1, COL4A1, SGIP1, DPYSL3, CREB3L2, SPART, ZNF503, ATP13A3, ARHGAP6, PLEKHO1, TPM4, VCL, NR4A2, ENAH, RBPMS, RAB21, PAM, ALG13, ADAMTS4, EIF4A3, IPO7, MYOCD, HGF, ZNF644, VMP1, LRRC10B, SDC2, CH25H, SOX4, YBX3, TBX2, CCNH, VAMP2, SLC25A19, AHCYL1, RELT, INHBA, TGIF1, BTBD7, ZBTB38, SEPTIN9, FTL, ADRA2C, FILIP1L, HSP90AA1, CTNNB1, SASH1, SMC5, TPM2, CPE, TBC1D15, SH3PXD2A, NR3C1, PDLIM3, IRF2BP2, GNG11, USP36, THBD, ADAMTS9, TNC, TLE1, IGFBP4, PLAU, TIPARP, MCAM, RANBP2, C17orf58, RHOB, ZNF703, FAT1, ANGPT2, JUN, IGFBP5, FRMD4A, CACNA1G, H1-10, IFITM3, CXCL12, SRRM2, TNFAIP3, ISG15, ID2, SYNPO2, KCNE4, IDI1, CREM, STEAP4, PAWR, FSTL3, PABPC4, GPR183, PRKAR1A, SLC7A5, ATP1B3, REL, CCK, SMAD3, PABPC1, SOCS2, PAPPA, JMY, HIPK2, APEX1, TMSB4X, SSBP2, CSRP2, ALKBH5, AKAP12, RPL3, RPL13A, CAST, SEPHS2, PDGFRB, THAP2, PLIN2, GPR4, NXN, CHSY1, SP100, NAMPT, CDH6, TYMP, DDX21, JARID2, FAM107B, TFPI, MAFG, SSBP3, EPAS1, CSGALNACT1, CXCL2, STAT3, MTUS1, BNIP3L, CNN1, CHD1, EIF4A2, CTBP2, RBMS1, ZFP36L1, TCIM, S100A4, RGS6, FOXC1, SBDS, PEA15, CCND1, NDUFS2, RHOQ, FOS, FBXO32, PTGIR, CCDC107, NR2F2, NFE2L2, LARP4, JUNB, SRL, ATF3, SMAP2, ECE1, ZFHX3, SLC25A4, IFI16, THBS1, CSRP1, CTSC, DNTTIP2, RPL27A, LDLR, FABP4, LIF, ADIRF, PLPP3, METRNL, OLFM2, FOSL2, VASN, GADD45G, FCER1G, SLIT3, PDK4, SERINC1, CREBRF, GEM, MYH11, CDKN1A, GSTO1, TAC1, NFIL3, PSMD12, EEF2, DNAJB1, ACTA2, PHLDA1, GPRC5A, NR4A3, MYLIP, CTNNA1, USP37, CREB5, SIK1, PMEPA1

Column: CTM2-12-e702-s001.xlsx-Endo-Unnamed_0
Caption: included immune cells, perivascular cells and endothelial cells (Figure 1C,D and Figures S1H,J and **S2**)  Supporting Information  Click here for additional data file
Genes (509): CLK1, DYNC1H1, BMPR2, VASP, TUBB6, SRSF5, PICALM, RYBP, SP100, MYO1E, DUSP5, PDGFA, BCL2L11, LMCD1, TFPI, RRAGC, ZNFX1, PPP3CA, CXCR4, SDE2, TAGLN2, CHORDC1, SLC7A11, TRIB3, HSPA6, ABCG1, SPEN, SAV1, WWTR1, TSC22D1, KITLG, PAFAH1B1, SSH1, WIPF2, CYTH1, CHIC2, NUAK1, PLEKHG1, LRRC32, KCTD12, TAF1D, SRSF4, TMOD3, SHB, CFLAR, SNTB2, ACTN4, QKI, KBTBD2, IL6ST, NFAT5, DUSP6, PPP1R2, RASSF3, DOCK9, PGM2L1, TCP1, F2RL3, PTPRB, TNIP1, NDRG1, LMO2, SEC14L1, GRPEL2, PKIG, USP12, TM4SF18, EVA1C, FABP4, NECTIN2, CAV2, CDKN1A, RALA, DEPP1, MMP1, HHEX, COL4A1, AKR1C3, CDH5, LIMS1, SQSTM1, ZFP36L1, DDIT4, SDCBP, SYNJ2, PCDH1, BAZ1A, GASK1B, CHD7, PPP1R15A, FOXO1, TP53I11, TMSB4X, RGCC, UGCG, EFNB2, TNFAIP1, BCAR1, PMP22, SWAP70, SRSF3, KMT2A, NFKBIA, NTAN1, MSN, CASP3, RAPGEF1, SLC25A25, FNIP2, A4GALT, DNAJA1, ANKRD11, CDH13, KDM6B, PLEKHO2, S1PR1, SIK1, KMT2E, ECSCR, GPR68, HEXIM1, MAP1LC3B, TRAK1, GNAI2, HLA-B, TNFAIP3, NAV2, JUNB, MACF1, BACE2, STAT3, SOX17, CPNE8, CDC27, CLIC2, FRMD4A, SLK, RESF1, RIPOR1, PTMA, RAP1B, MAST4, CALM1, CITED4, RCAN1, MEF2A, CD74, FLT1, NFE2L2, HLA-A, PRKCH, TSHZ2, ENG, HLA-E, CLDN5, IFI16, IGF2, HBEGF, C2CD4B, SH3BP5, TAP1, RAB8B, CEP170, ARHGAP31, CDC42, MBNL2, TMEM273, ECE1, TXNRD1, BRD2, CCND1, HIF1A, ELF1, B2M, HLA-F, KLF4, WAC, ANGPT2, KLF2, TNFRSF10B, SPAG9, GADD45B, AKAP13, SNX3, ERICH1, CDYL, JAK1, ARL4A, BAG3, RASIP1, ZFP36, DSTN, ZC3H12C, CD200, HIPK3, IRF1, DEDD2, MRPL33, SASH1, CCNL1, SPARCL1, JCAD, TSC22D2, HSP90AA1, RAPGEF5, PLK2, IER5, FOXP1, CDK17, HYAL2, IRAK2, ARID5B, REL, ITPRID2, NEDD9, MAFF, NRP1, EMP1, RIT1, AQP1, ACTN1, NQO1, GPX1, TRIB1, TMSB10, YY1, TSHZ1, SLC2A3, CD9, MED24, PTPN12, CALCRL, FLNB, ACVRL1, SNRK, BPTF, ATF3, UBC, EMCN, VGLL4, HSPH1, PPP1R3B, WNK1, ARID5A, VMP1, GABARAPL2, JAG1, KDR, BST2, CTTNBP2NL, TIPE1, IGFBP3, H3-3A, CMIP, PDK4, ESAM, THBD, PPP1R18, IGFBP7, LAMC1, TACSTD2, RPGR, TPM3, RNF19B, SCARF1, OTUD4, TPM4, IFITM3, SVIL, LGALS8, CLEC14A, GOLGA4, TM4SF1, SOX7, SOCS3, HES1, YES1, GNA13, MYO10, MYCBP2, DDIT3, STC1, STING1, CTNNA1, DAPK3, RORA, SOX4, TAMALIN, PCBP1, ATP1A1, TFPI2, CAVIN2, MAP1B, GJA1, MGLL, PMAIP1, DPYSL2, SERTAD1, PSMB8, GGNBP2, THBS1, BRI3, PDLIM1, DOCK4, CNKSR3, LPAR6, TRA2B, ASAP1, PABPC1, CDC42EP3, RND1, RIN2, ADAMTS9, GIMAP7, MYH9, HSPG2, SPRY1, CPEB4, APP, TGFBR2, CCDC50, SGK1, GNG11, ACKR1, CKS2, GARRE1, IFI27, FILIP1L, CLIC1, SPTBN1, HNRNPF, PIM3, TNFSF10, TNPO1, ZNF281, PELI1, FILIP1, ANKRD10, HBP1, MYL12A, PLEKHB2, LAP3, RSRC2, KLF6, PFKFB3, PPFIBP1, TXNIP, TSPAN14, MBNL1, CX3CL1, HMOX1, OLFM1, TIPARP, GIMAP5, ADGRG1, CRIM1, ZEB1, SYNPO, ABL2, ITPKB, ZNF385D, CNST, PALMD, SRSF2, ADAMTS4, SPHK1, C1orf21, FTL, PNP, SERPINE1, IFITM2, RBP7, PLSCR1, TRIM16, NHERF2, EHD4, INSIG1, ASPH, SMAD1, ARID4B, HLA-C, SYNE2, CDC42EP2, KCNN3, EDN1, ACTG1, MTUS1, ZFP36L2, HEY1, PLEKHO1, MIDN, CNRIP1, SELE, GADD45A, RAI14, ST3GAL6, SOX18, PLIN2, ATP8B1, TCIM, GIMAP6, KLF7, NCOA7, DACH1, DNTTIP2, SUSD6, SYNE1, PHACTR2, EFNA1, COL18A1, SNAI1, CREBRF, RHOJ, CACYBP, GATA2, ETS2, ERG, RALGAPA2, INHBB, ANKRD12, HLA-DRB1, LUZP1, LACTB, DDX39A, KTN1, F3, AFAP1L1, ZFAND2A, EGFL7, MYLK, CD93, CYP1A1, TMEM70, CAST, DNAJB4, MCAM, ETS1, CSF3, ZBTB10, PODXL, PLS3, PLVAP, DUSP1, ADGRF5, SLCO4A1, SLC38A2, HSPA1B, BMX, MCTP1, CORO1C, MYCT1, HLA-DRA, EDNRB, CSRNP1, JUN, FOSL2, BCL6B, RGS2, COL15A1, STX11, DNAJB1, DYNC1LI2, ITGA5, ABLIM1, AKAP12, FAM241A, PGF, CLEC2B, ADM, REV3L, ARHGAP29, CSTB, APOLD1, IER2, MEF2C, FKBP1A, AFDN, ADGRL4, ERBIN, ITGA2, ITGA6, ZNF267, HLA-DRB5, COL4A2, ARL4C, MAFG, RAB5A, TCF4, HSPB1, PXDN, IL3RA, SLC12A7, UPP1, STOM, ATP13A3, ADAMTS1, FAM43A, TJP1, RAMP2, RHOB, ATP11A, GNB1, IL32, RDX, NFKBIZ, MGST2, SQOR, LRRC8C, CLDN14

Column: CTM2-12-e702-s008.xlsx-Chondral_lineage-Table_S3-1_Marker_genes_for_cell_subtypes_of_chondral_lineage
Caption: to intermediate chondrocytes (ICs) and finally to late chondrocytes (LCs) (Figure 2A,B and Figure **S3**)  Supporting Information  Click here for additional data file
Genes (458): WWP2, NR4A3, CHD1, MAFF, ZC3H12A, DSTN, ITGA2, CREM, FABP5, HNRNPF, MAEA, SDHA, CBX4, CXCL6, MMP3, SBDS, MIDN, FST, CEBPB, DDAH2, CENPC, ZNF331, LOX, TOB1, HSPA1B, ANKRD37, IDI1, BMP5, JUNB, GSN, CHD2, CXCL8, ARL6IP5, SLC9B2, EPC1, HBP1, CST3, PTX3, HSPE1, RGS16, TSC22D2, CDKN1A, ISLR, PDE4DIP, TRA2B, DLX5, MT-ND1, ENPP1, SERTAD3, ARRDC3, SERPINH1, TRA2A, OSER1, CYTL1, MORF4L2, TMEM41B, CFL2, DNAJA4, COL1A2, NOP58, PPDPF, CCNH, ZBTB2, NR4A1, ENHO, MGP, TXNRD1, HSPB8, CD83, PNRC1, CXCL1, PER1, MTURN, EIF4A2, ARG2, AHI1, ECRG4, TUBA1B, MAP3K8, SPINT2, NDRG2, GPRC5C, EMP1, MT1M, SQSTM1, COL9A2, KLF10, SPARC, CXCL14, EGR1, GCLM, EGR2, ARID5B, FBXO2, GPBP1, BCAS2, ID1, SCRG1, ARID4B, IRF2BP2, MPLKIP, DNAJB6, MT1E, ZFP36L1, BOC, SELENOW, HSPA6, PPP1R10, UBE2D3, BTG1, CNMD, TXNIP, THAP2, AKR1C2, CRIP2, CACYBP, RAMP1, HSPB1, TNFRSF11B, ITM2B, VKORC1, GADD45G, PPM1K, ITM2C, SIK1, CXCL3, CCNB1IP1, SDC2, MT1A, EIF5, MSX2, CASP4, SNAI1, ID4, MYLIP, PCF11, DUSP2, HSPA1A, CTH, CAV1, ACSF2, NFIA, FMOD, MAFB, ST13, PTGS2, HSPD1, TNFAIP6, H1-10, MT2A, CD59, INTS6, STMN1, BDH2, ETS1, IER3, ARC, PLCXD1, ING1, KIAA0040, CHMP1B, PPIC, CTSF, COMMD6, NEU1, DDX5, PNN, ACAN, PXDC1, SNAI2, SERPINA5, NOS2, HSPA8, ITPRIPL2, IL33R, NR4A2, VIT, BEX3, MIA, MDFI, WIF1, HNRNPC, TALDO1, CX3CL1, TXN, CRISPLD1, CLU, CSRNP1, PNKD, CCNL1, HSP90AB1, AOPEP, MT1G, FOSB, YTHDC1, CD55, GTF2B, HMOX1, BTG2, DDX21, SERTAD1, IER2, RND1, CKS1B, REL, CKS2, IVNS1ABP, ERO1B, WSB1, MCL1, MT-ATP6, RRAD, GADD45B, COL11A2, NAF1, HSPH1, G0S2, HNRNPA2B1, COL8A1, S100A10, HMGN3, SRSF2, TSPO, BHLHE40, ICAM1, KLF2, AKR1C1, ID3, PPP1R15A, TNC, UPP1, CIRBP, DDIT4, SOCS3, CSF1, COL9A1, C12orf57, ID2, FOSL2, MRPL18, FOSL1, MT-CO3, TCEAL9, H2AZ1, TTC3, BRD2, GEM, TSPYL2, SON, MMP1, HEXIM1, BAZ1A, ZFAND5, FBLN7, COL11A1, TAF1D, SMAD7, CCN2, LRIF1, UBL3, FRZB, DDX3Y, STC1, TOP1, SOD3, JMJD1C, ZFP36L2, SCUBE3, JMJD6, ARF4, KLF4, PNISR, TMEM14C, S100A1, NAA38, TCEAL2, PXYLP1, ELN, RHOB, SELENOP, IL11, PTPRE, MRPL44, LAMB3, UBC, CLK1, N4BP2L1, PLAC9, SERF2, HES1, TIPARP, CHORDC1, SNORC, MT1X, PRMT9, IER5L, NTRK2, MAP1LC3B, CFD, IL36R, WWTR1, LPP, SOX4, IL6, ATF3, RGS2, RCAN1, TIMP3, SRSF3, MAGED2, CLEC3A, SFRP1, GABARAPL1, RHOBTB3, COL9A3, KLF6, TCP1, DLX2, S100A13, PMEPA1, CHAD, SELENBP1, HNRNPH3, BCL3, PHLDA1, TSC22D3, LMNA, MYOC, ZFP36, IL1R1, RASD1, LUC7L3, SOX8, DUSP1, TUBB2A, IFRD1, KCNMA1, CUTA, SLC7A2, PNP, S100B, TIFA, NXT1, TLE4, LDHA, TPM1, CHI3L2, PRMT1, IL17B, SOD1, SRSF5, SELENOK, NFIX, RAB5A, SGK1, DYNLL1, PCOLCE2, CSRP2, COL2A1, RBM7, CCL2, FOS, PIM1, FGF2, EFNA1, TSC22D1, TNFAIP2, MMP10, SERPINE2, DNAJB4, ARL6IP1, AHSA1, PCOLCE, SKIL, KDM6B, EIF4A3, GLT8D2, STAT3, TSPAN6, CRYAB, PIK3R1, CCL20, GADD45A, IRS2, DNAJA1, MYC, DNAJB1, DDIT3, ERRFI1, TAGLN, FN1, LCN2, SFRP2, ARL5B, JUN, SRSF7, TGIF1, IRF1, AZGP1, ITM2A, YME1L1, DDX3X, CYP1B1, TSPAN4, BHLHE41, BIRC2, KLF9, CD99, H3-3B, CCN1, CDKN1C, BCL2A1, COPZ2, IER5, RSRP1, TAF7, JUND, NME3, EID1, COL27A1, HSPA2, CCDC80, BGN, IKZF4, H2AX, CXCL2, KMT2E, EGR3, AKR1C3, CREBRF, TUBA1A, MLF1, MMP2, UBB, FOXC1, NFIL3, PPP1R1B, FXYD1, JOSD1, RSRC2, AK3, SCARA3, FGFBP2, NUFIP2, NR1D1, PLA2G2A, MEF2D, LMCD1, BAG3, TUBB2B, ELK3, ZFAND2A, ATP5IF1, CALM1, HSP90AA1, NNMT, SERPINA1, IL11RA

Column: CTM2-12-e702-s008.xlsx-Stromal_lineage-Table_S3-2_Marker_genes_for_cell_subtypes_of_stromal_lineage
Caption: to intermediate chondrocytes (ICs) and finally to late chondrocytes (LCs) (Figure 2A,B and Figure **S3**)  Supporting Information  Click here for additional data file
Genes (449): CHSY1, LMO4, HSD11B1, CREBRF, IGFBP4, OSBPL8, PI16, AOPEP, COL4A1, IL23A, BAZ1A, TCEAL9, PPP1R15A, MAP3K2, TENT5A, HSPA1B, JUN, HBEGF, DLX5, TNFAIP6, MAP1LC3B, TSC22D1, JMJD6, MAP3K8, IER2, C3, DCN, MYC, TXNIP, SERPINE2, NEU1, COCH, CXCL8, HERPUD1, NDUFV2, HSPH1, CTSS, PLPP3, ID2, HMOX1, ARRDC3, CLMP, AKR1C1, MARCKS, CDC42EP4, MAP2K3, FGFBP2, KLF4, SARAF, ARPC1B, CD82, GLIS3, ZMYM5, NR4A2, CD83, AHSA1, EPC1, TSHZ2, ESM1, THBD, EDNRB, HMGA1, ID3, SNAI1, NRP2, DEDD2, FKBP1A, DNAJB6, DRAP1, PDPN, C17orf58, UBC, FXYD1, RTN4, SKIL, SELENOP, GALNT15, DNAJB4, AKR1C2, PPP1R10, SCRG1, MEDAG, PHLDB2, VCAN, NOP58, RHOB, ARL6IP5, NUDT4, PDGFRL, AKR1B1, HSPA1A, SOX4, CTSC, UBE2B, COL4A2, KLF6, DDX5, DKK3, LUM, PTGES, METRNL, CTSK, ZNF331, ITM2B, MRPL18, CSRP2, PTGES3, CRYAB, ARL6IP1, WIPI1, YME1L1, MYOC, CCN1, CYGB, GYPC, COXFA4L2, ID1, RSRP1, JARID2, TNC, INTS6, THAP2, AKAP13, HNRNPH3, IGFBP5, HSPA2, ASPN, YTHDC1, YY1, CHD2, TNFAIP3, ZFAND5, ZNF106, TYMP, WIF1, LIF, H1-10, HINT1, SOD1, OMD, CCT4, IL6, HES1, BHLHE41, TFPI, BTG1, ADAMTS4, HSPA6, IVNS1ABP, ATF3, TCP1, SRSF3, PEG10, TRA2B, MGP, PRNP, CYTL1, SERPINA1, SLC20A1, OAF, IFRD1, KLF2, MSX1, STEAP1, CTSL, FZD10, KLF10, SBDS, HBP1, IER5, PLAC9, CLU, MYADM, C1QTNF3, ARF4, MYLIP, SLC38A2, ST13, LYPD3, JUNB, HSPD1, UBL3, RPS2, HSP90AA1, DUSP1, CACYBP, CSRNP1, PNRC1, GPRC5A, PGM2L1, ARID4B, CXCL1, PDK4, LMNA, FGF7, COL3A1, TIMP3, CXCL5, DDAH2, TUBB2B, ZC3H12A, EGR1, GEM, CCDC80, TIMP2, MT1X, AKR1C3, IDI1, GADD45G, CMSS1, ZFP36L2, PCF11, UBE2S, RYBP, GADD45B, PER1, CPEB4, C11orf96, H2AX, IER5L, S100A4, GPBP1, PMEPA1, IGFBP7, NR1D1, RGS2, DDIT3, EEF1B2, CAV1, ZC3HAV1, FBLN1, ANGPTL4, RRAD, GNAS, SLPI, MMP10, APOE, HES4, SFRP4, RBP4, KCNE4, CHORDC1, SPARC, IL33, CST3, DNAJA1, ZEB2, MTCH1, MT1A, CD40, FSCN1, MXRA8, SERTAD3, DYNLL1, NFAT5, PCSK1, ZBTB2, SRM, DNAJB1, CCNL1, ACTG1, TFPI2, H2AZ1, PI15, COL1A1, SGK1, TMSB4X, PLK2, CRABP2, TSC22D3, IGFBP6, DSTN, SERPINH1, PXDC1, CHD1, RSRC2, IRS2, SOD3, SRSF7, H4C3, COL6A3, TRA2A, LGALSL, BMP2, BZW2, NR4A1, BTG2, FBLN2, NMB, ABI3BP, TSC22D2, OAZ1, HSPE1, CXCL2, FYN, MEF2D, ZFP36L1, FMOD, JMJD1C, MIDN, SEPTIN9, CEBPD, DNAJA4, MT1M, LGALS1, SEPTIN11, MORF4L2, PTGS2, CFH, CD99, TUBB, SPARCL1, RGCC, CCL2, TOB1, ZFAND2A, SELENOK, AXL, GSN, HSP90AB1, UBB, BRD2, JUND, ID4, IL1R1, ABL2, KMT2E, COL9A3, COL1A2, GPNMB, GADD45A, MAP1A, THBS2, CFD, RBBP6, CKB, WSB1, ISG20, RGS16, PTX3, SOD2, ATP1B3, PCOLCE2, ADK, SOX9, SFRP2, OGN, CREB5, FKBP4, SRSF2, CCN2, IGFBP3, ARPC2, TNFRSF11B, CCL20, LAMC2, DPT, MFGE8, CDKN1C, HSPB1, PTPN1, FAT1, CD9, PLAU, ZFP36, ADIRF, AQP1, IGF1, BGN, CREM, SAT1, MMP1, FGF2, IRF1, MSC, MMP3, PRELP, HNRNPA2B1, CSF3, CXCL3, ARID5B, PDE4DIP, TMEM100, PIM1, HSPA8, MYL12A, FILIP1L, CBX4, BNIP3L, TUBA1A, MGST1, FNIP2, CYBRD1, MXD1, SERTAD1, FXR1, BIRC3, ERRFI1, PTN, MAFB, CEBPB, BHLHE40, HEXIM1, CALM1, HTRA1, ANKRD37, TMSB10, UBE2D3, VEGFA, FERMT2, MFAP5, HSPA4L, CKS2, ZNF503, NR4A3, TCEAL7, EIF4A3, TNFRSF12A, ZBTB35, FOS, FGL2, SLC7A2, CHI3L1, C12orf57, SNX3, CLK1, MKNK2, CHI3L2, BAG3, EPAS1, MOB4, ELN, FOSB, SOCS3, G0S2, SMOX, TM4SF1, FHL1, ARC, TSPYL2, CLIC2, CYP1B1, ING1, EIF4A2, HAS1, CFB, SELENOW, STIP1, BCAS2

Column: CTM2-12-e702-s007.xlsx-CSPC_UP-Table_S6_Genes_differentially_expressed_of_chondral_lineage_in_male_vs_femal_NCs
Caption: CSPCs had the highest percentage of differentially expressed marker genes among all subtypes (Figure **S6**)  Supporting Information  Click here for additional data file
Genes (35): CREBRF, ITGA5, RBM39, SLC19A2, RPS4Y1, RPS26, KLF9, TOB1, BCAS2, MMP3, SIK1, IFRD1, HBP1, HIF1A, IRAK3, USP10, HLA-B, PTX3, CHMP1B, ZNF331, UBC, PER1, NR4A2, ELL2, CEBPD, PTP4A1, DDX3Y, ARID5B, PDK4, ZFAND5, KLF4, AKR1C1, PNRC1, CEBPB, MT2A

Column: CTM2-12-e702-s007.xlsx-CSPC_DN-Unnamed_0
Caption: CSPCs had the highest percentage of differentially expressed marker genes among all subtypes (Figure **S6**)  Supporting Information  Click here for additional data file
Genes (9): RPS21, HLA-C, TOMM7, RPL14, RPL37A, APOD, RPS4X, RPL31, RPL37

Column: CTM2-12-e702-s007.xlsx-EC_UP-Unnamed_0
Caption: CSPCs had the highest percentage of differentially expressed marker genes among all subtypes (Figure **S6**)  Supporting Information  Click here for additional data file
Genes (58): CYTL1, HAPLN1, CCN2, CYP4F11, SERPINE2, AKR1C1, GJA1, ANKRD28, PDK4, PNRC1, NNMT, MT1M, AK3, TAF1D, DDX3Y, ACTG1, SPARC, CCN5, SAA1, MIA, ARID5B, RGCC, TPM4, RPS26, HMGB2, FN1, LDHA, MT1A, EMP2, GPRC5C, CDH19, SNORC, SLC7A2, UGP2, ZFP36L1, FNIP2, GADD45B, SEMA3C, GBP1, TENT5A, KLF9, CCL20, SRGN, TXNIP, RASL11B, HLA-B, SEPTIN11, ELL2, PTX3, TOB1, C11orf96, RPS4Y1, MMP3, PTP4A1, SAT1, TNFAIP6, HSD11B1, CHAD

Column: CTM2-12-e702-s007.xlsx-EC_DN-Unnamed_0
Caption: CSPCs had the highest percentage of differentially expressed marker genes among all subtypes (Figure **S6**)  Supporting Information  Click here for additional data file
Genes (30): SH3BGRL3, BMP2, IER3, ACAN, ISG20, FERMT1, S100A1, KCNMA1, LGALS1, PTPRE, SFN, RPS4X, HLA-C, TXNRD1, JUN, TM4SF1, IER2, CD40, FOSL1, COL9A2, HMGA1, S100A9, EMP3, MRPL44, TUBB2B, HBEGF, MT-ND3, ADIRF, LIF, PLAUR

Column: CTM2-12-e702-s007.xlsx-IC_UP-Unnamed_0
Caption: CSPCs had the highest percentage of differentially expressed marker genes among all subtypes (Figure **S6**)  Supporting Information  Click here for additional data file
Genes (70): SEMA3C, FTH1, AK3, CBLB, HMGB2, PPP1R3C, IGFBP7, MIA, SRGN, SAT1, NNMT, LUM, ZFP36L2, EFHD1, EIF1AY, RBP4, GADD45B, NAMPT, MFGE8, TXNIP, SAA1, GLUL, CFH, CYTL1, IL6, CDO1, ACSL4, CCN5, CCN2, GJA1, DCN, HSD11B1, CRYAB, FRZB, KRT7, FNIP2, MT1X, SFRP2, SCRG1, HLA-B, ZFP36L1, TENT5A, ZFAND5, RGCC, PRELP, SLC7A2, ERRFI1, MMP3, TOB1, SNORC, GPX3, ECRG4, CHAD, SOD3, SERPINE2, PTX3, DDX3Y, GLRX, PDK4, APOD, FN1, HAPLN1, CCL20, RPS4Y1, TNFAIP6, SLPI, MEDAG, KLF6, CCNG2, ZBTB16

Column: CTM2-12-e702-s007.xlsx-IC_DN-Unnamed_0
Caption: CSPCs had the highest percentage of differentially expressed marker genes among all subtypes (Figure **S6**)  Supporting Information  Click here for additional data file
Genes (49): CXCL1, DRAP1, CD40, FOSL1, CD9, TFPI2, CSF1, HMGA1, PDCD6, CXCL3, NFKBIA, ESM1, RHOC, TAGLN2, FERMT1, DDX3X, AKR1C2, TM4SF1, EMP3, TRH, LGALS1, CXCL6, IFNGR2, ICAM1, IER3, CXCL2, BMP2, SH3BGRL3, TUBB2B, PHLDA2, PKM, ISG20, TNFRSF12A, IGFBP3, LIF, TRAF1, S100A2, PLAUR, RPS4X, KCNMA1, SDHA, PDLIM4, S100A3, TXNRD1, MT-ND3, HLA-C, S100A9, IER2, LAMC2

Column: CTM2-12-e702-s007.xlsx-LC_UP-Unnamed_0
Caption: CSPCs had the highest percentage of differentially expressed marker genes among all subtypes (Figure **S6**)  Supporting Information  Click here for additional data file
Genes (47): TSC22D3, ZBTB16, CCL20, SOCS2, SAT1, ZNF385B, KLF9, SPARC, MEDAG, HAPLN1, MMP3, AKR1C1, CDO1, SOX9, HLA-B, SRGN, DDX3Y, KLF2, GLUL, RPS4Y1, PTX3, SNORC, CEBPB, MAF, ZFAND5, NFIL3, ARID5B, NAMPT, C11orf96, NNMT, TNFAIP6, GALNT15, STC1, LUM, FN1, TOB1, UGP2, ZFP36L2, RHOB, MT1X, SERPINE2, HSD11B1, PDK4, IGFBP4, ANKRD28, NOS2, CFH

Column: CTM2-12-e702-s007.xlsx-LC_DN-Unnamed_0
Caption: CSPCs had the highest percentage of differentially expressed marker genes among all subtypes (Figure **S6**)  Supporting Information  Click here for additional data file
Genes (48): SERPINA1, RPS4X, IER3, FOSL1, TNFRSF12A, PTGS2, SLC25A37, FERMT1, UPP1, ICAM1, KCNMA1, CXCL8, IFNGR2, TRAF1, TXNRD1, S100A9, SPRY2, HBEGF, PKM, VIM, MT-ND3, PPP1R14B, PPP1R15A, BMP2, CXCL2, CXCL1, EIF1AX, HLA-C, TFPI2, PLAUR, PMAIP1, LIF, PHLDA2, PDLIM4, HMGA1, APOD, EIF5, CXCL6, CXCL3, TPBG, SDHA, CSF1, CD40, PTGDS, IER2, TM4SF1, NFKBIA, CCL2

Column: CTM2-12-e702-s005.xlsx-CSPC_UP-Table_S7_Genes_differentially_expressed_of_chondral_lineage_in_microtia_vs_NC_children_after_excluding_gender_factor
Caption: potentially influencing the chondral lineage trajectory of microtia (Figure 4D and Figure S6D,E; Table **S7**)  Supporting Information  Click here for additional data file
Genes (345): TNFAIP2, SLC7A2, PRMT9, SRSF3, TNFAIP6, HSP90AB1, LIMS1, HNRNPM, AZIN1, H2AX, BTG3, ZNF670, MAFB, MAFG, NSMCE3, SNAP23, CNN3, HSPA4L, IKZF4, NAF1, SRSF4, KIF5B, SLC3A2, SRSF2, ZC3H12A, CD83, HEXIM1, ZNF140, POLR1F, MAP3K8, ISG20, AHSA1, HSPB1, CXCL2, LITAF, SLU7, SARAF, BMP2, CYP1B1, GNB1, PCF11, YME1L1, CDKN1A, NOL8, HNRNPU, PRKAR1A, PEA15, MT-CO3, STIP1, PABPC1, IER5, ZFHX3, HIVEP2, NR1D2, REL, HNRNPD, SAMD4B, KLF10, CKS1B, CSRNP1, LRIF1, CREM, GEM, RLF, KDM2A, CDC42SE1, FOSL1, SOX4, PIK3IP1, RNF103, ID4, ARRDC3, CXCL3, SREK1, PPP1R18, EIF4A3, BIRC3, RPS6KA3, CHMP4B, SOCS3, MSN, MARCHF6, FMC1-LUC7L2, PNISR, UBE2B, C6orf62, KLF2, ANXA5, GGNBP2, UBQLN1, RRAD, MEF2D, FBXO33, THAP2, KDM6B, ETF1, COL1A1, CXCL1, RAP1B, CHD2, UGCG, MORF4L2, TNFRSF10B, ETS2, H1-10, ADAMTS4, HNRNPH2, SEC23B, CCT8, PSMD11, PTP4A2, ANKRD12, RELA, ZCCHC3, JUNB, DDX5, EIF5, TIFA, BRD2, CYLD, SERPINA1, CRK, ZNF207, NFE2L2, PTGES3, TSPYL1, ZBTB35, MARCHF5, FNIP2, EPC1, HSPA1B, MT-ND1, MSX1, MAPKAPK2, RGS16, CCT3, MTCH1, IGFBP5, G0S2, JMJD6, BCL3, RBM7, HSPD1, ARID5A, MRFAP1, CHORDC1, SKIL, DCP1A, MARCKS, NAMPT, ASH1L, HSPA1A, PTGS2, SNX3, HNRNPA2B1, MXD1, DNAJA4, HNRNPC, ARMCX1, PPP1CB, YY1, MYNN, EAPP, FAT1, NSRP1, N4BP2L1, CCNT1, TAP1, HSPA6, YY1AP1, SOCS2, ANKLE2, YBX3, ZNF10, EFNA1, GPBP1, SOD2, TOPORS, SRSF1, RELB, FOSL2, IFNGR2, C1orf56, SLC39A14, MAP2K3, ATF3, RRAGC, PIM1, UBE2H, TNFAIP3, SAV1, APOD, PRRC2C, CXCL8, HSPE1, NOP58, NAA50, RAB21, SF3B6, PPP1R15A, HMGN1, RHOB, NFKBIZ, NFKB1, NFKBIB, NR4A3, NR4A1, XRCC6, CUL3, SQSTM1, TCEAL9, SRSF6, HSP90AA1, CLK1, PHF1, DNAJB6, C11orf96, BTG2, ARL5B, PHLDA1, CLK4, ZNFX1, RND1, CBX4, JOSD1, CCT6A, RGS2, ZBTB1, STRAP, PRNP, TAF7, ICAM1, PNN, TAMALIN, SFPQ, MAP3K2, CCNL1, SRSF11, PPIG, DNTTIP2, NFIL3, ARID4B, N4BP2L2, SDCBP, RPS20, NFKBIA, ZBTB2, HNRNPA3, YTHDF2, PPP2CB, RHEB, CRY1, PMAIP1, HNRNPH1, MAP3K13, IER2, NR1D1, NCOA7, WAC, EGR3, CHD1, SPART, HMGA1, ZBTB10, MMADHC, SRSF5, CSF1, BAG3, BAZ1A, GHITM, MAPRE1, RAB5A, SRSF7, AKIRIN1, MCL1, IGFBP6, COPA, YWHAH, KCMF1, KLF6, WTAP, HMGN2, CSNK1A1, CACYBP, MARCHF7, PAPOLA, HSPA9, ZFP36L2, ZFP36L1, FKBP4, IER5L, MMP2, AHCYL1, IRAK2, MLLT11, EWSR1, FOXO3, CSDE1, TSPYL2, EIF4H, USP37, ATF4, EGR1, PRPF38B, BRD4, NFKB2, CRYAB, ILK, HDGF, MRPL18, EIF4A2, PCBP1, HNRNPF, RAD21, PLPP3, AXL, CCT4, NKIRAS2, KMT2E, SNX9, QKI, HNRNPH3, HSPA2, UBE2D3, SPEN, EIF4A1, PPID, IER3, MOB4, USP36, CCT2, TCP1, HSPH1, ITSN2, VPS37B, HNRNPK, STK40, PPP2CA, FGFR1, MATR3, TAC1, MIDEAS, KMT2A, TGIF1, NOP56

Column: CTM2-12-e702-s005.xlsx-CSPC_DN-Unnamed_0
Caption: potentially influencing the chondral lineage trajectory of microtia (Figure 4D and Figure S6D,E; Table **S7**)  Supporting Information  Click here for additional data file
Genes (200): PEBP1, WWP2, NDUFB1, RPS8, ELN, RCN2, ATP5F1E, UQCC5, ETS1, TMEM230, FKBP2, RPL29, PCOLCE2, RPS12, NDUFA3, SSR4, NDUFA11, PNKD, PLD3, CHAD, TMA7, RPS15A, TUBB2A, RPS27, FRZB, PPIC, CST3, PPDPF, METRN, HAPLN1, C1QTNF3, ATP5MC2, OST4, RAMP1, DDT, ATP5MC1, COX6C, RPL5, RPS24, CALD1, COXFA4, RPS26, MT1G, EMP1, MIA, TALDO1, RPS25, SOD3, RPL34, ATRAID, SCRG1, MT1M, SERPINA5, FBLN7, COX8A, NDUFA1, COX7A1, PDCD6, NDUFB7, POLR2L, RBP4, ISLR, NDUFB11, TSPAN6, ITM2A, COL11A1, RACK1, NDUFB2, PFDN5, CTSD, GPRC5C, ATP5MF, SSR3, COX5B, PPIB, SPINT2, RPS3A, EEF1D, CCN1, RPL10, TSPO, EID1, ACAN, RPS3, CNMD, UQCRB, SERF2, MRPS6, RPL41, RPS28, RPL18A, SRPX2, RPL36, COL11A2, RPL12, VIT, ATP5ME, SNORC, RPL35A, RNASEH2C, MT1E, FBXO2, RPL32, GSTP1, RPL22, IL17B, CNPY2, HMGN3, PRELP, CLU, RPL30, COL9A2, LDHA, GUK1, RPS13, CYTL1, TMEM14C, RPL13, RPS10, PRDX2, RPS5, RPS15, RPL28, COL9A3, ELOB, S100B, MGP, UQCRQ, RPL6, RPL26, EDF1, SDHA, S100A13, PPP1R16A, SSR2, RABAC1, FGFBP2, CD99, AZGP1, ATP5MG, LRP1, ATP5PD, RPS19, NAA38, COL2A1, NDUFA13, RPL7A, EFEMP2, COXFA4L2, C12orf57, FIS1, PARK7, RPL3, FXYD1, RPS23, DUSP14, MT2A, SOX8, ATP5F1D, CPQ, PLAC9, RPS14, MT-ND4L, NACA, KIAA0040, VKORC1, COMMD6, CDKN1C, ATP5IF1, PRDX4, UQCRH, SPARC, FAM204A, RCN3, RPL19, CTH, RPL39, SLC29A1, ITM2C, S100A1, TMEM258, RPL11, IFI27L2, CLEC3A, ECRG4, C1orf122, PLOD2, BGN, RPS7, A2M, EIF3J, COX7C, ENHO, ALKBH7, SH3BGRL3, ACSF2, RPL18, MT1X, COPS9, RPLP1
